Paper: PMC4101837
Gene lists read by software from the paper's tables and supplementary files (Rummagene). Names were converted to human gene symbols, whatever the organism studied; row order is not kept.

Column: 1472-6890-14-20-S6.xls-Sheet0-Additional_file_6_86_transcripts_elevated_in_K_p_-_relative_to_P_a_-infected_wounds_on_POD12
Caption: Conversely, molecules elevated in K.p.- relative to P.a.-infected wounds summed to 8**6**  Additional file 686 transcripts elevated in K.p. - relative to P.a. -infected wounds on POD12  Click here for file
Genes (85): ABCC1, AP4S1, ARPP19, ATIC, BRAF, CD207, CD82, CES2, CHP2, COA8, COQ6, CPEB4, CRIM1, CSDE1, CSNK2B, DBI, DERL1, DMBT1, DNAJC24, DSC2, DYNLRB1, EGFL8, EIF2B2, EVPL, FAH, FCSK, FMO1, GLYAT, GRB14, GTPBP8, HSD17B12, HUWE1, IFNLR1, IL20RA, LARP1B, LDLR, MARCHF8, METTL6, MGAT5, MGST2, MID2, MKRN1, MPZL3, NCKAP5, NEU2, NHERF1, NIF3L1, NOA1, NOX5, PARG, PEX3, PLK3, PRKCA, PRMT9, PSMD13, PTBP3, RAB1A, RAD17, RALGAPA2, RDH11, RGP1, RGS7BP, SCAMP1, SLC17A5, SLC22A23, SLC7A7, SORBS1, SPATA20, SRPK1, STON2, STOX2, STRN, THBD, THEM5, TIPRL, TMEM107, TNPO1, TRIM45, TSLIG1, UBTD2, VRK2, ZMYND19, ZNF18, ZNF470, ZRANB2

Column: 1472-6890-14-20-S5.xls-Sheet0-Additional_file_5_Transcripts_elevated_in_P_a_-_relative_to_K_p_-infected_wounds_on_POD12
Caption: migration of phagocytes as topmost functions. These 118 genes are shown in Additional file **5**  Additional file 5Transcripts elevated in P.a. - relative to K.p. -infected wounds on POD12  Click here for file
Genes (114): ABRACL, ACSBG2, ADGRA2, ADGRA3, AKT2, AMHR2, ANGPTL2, ANXA9, APOE, AXDND1, B3GALT2, BAG6, BCAS4, BMF, BRMS1L, C17orf107, CA6, CABLES1, CCL21, CCN4, CDH15, CDH23, CEP15, CEP57, CIMIP4, CITED1, COL25A1, COLGALT2, CPE, CR2, DBP, DDN, DEFB124, DENND11, DKK2, DNASE1L3, DPF3, DUSP28, ECI1, EDNRB, EMC4, FAM149B1, FAM78A, FBLN2, FDCSP, FKBPL, FTSJ1, GOLPH3L, GPX8, HIVEP1, IGSF9, IQSEC3, ITIH1, ITM2A, LOXL1, LRRC17, MAST4, MDK, MGRN1, MIDN, MLPH, MMP2, MPEG1, NRXN1, OLFML2B, OR10A5, OR2T27, OSGEPL1, P3H1, PAK4, PALMD, PCDHA7, PDPN, PEBP4, PENK, PFDN5, PGM3, PHYH, PLA2G3, PLAAT3, PLK5, PMCH, POLI, PRMT2, PRR23A, PRSS1, PTN, PXDNL, RGL4, RNF8, SALL4, SIGLEC10, SLC16A9, SMYD3, SNAI3, SNTG1, SPON1, SRD5A2, STK26, TAF4B, TBC1D10C, TCAF1, THBS4, TMEM256, TOMM20, TRNAU1AP, TTLL8, VEGFB, VPS51, VSIR, VTN, XTBD1, ZNF350, ZNF618

Column: 1472-6890-14-20-S4.xls-Supplemental_Table_5_list_of_P-Additional_file_4_Regulatory_network_of_P_a_-infected_wounds_on_POD6
Caption: K.p.-P.a.-common-I/U-DEGs nor the K.p.-unique I/U-DEGs enriched in functions with z-score >2.0. In contrast, the 9**4**  Additional file 4Regulatory network of P.a. -infected wounds on POD6  Click here for file
Genes (25): ANG, CXCL10, DDX60, DHX58, GBP4, GZMB, HLA-DRB1, IFIH1, IFIT1, IFIT1B, IFIT3, IL15, IRF7, MCM3, OAS2, PRF1, PSMB10, RIGI, STAT1, TLR3, TNFSF10, UBA7, USP18, WARS1, XAF1

Column: 1472-6890-14-20-S3.xls-Sheet0-Additional_file_3_Upstream_regulators_and_the_56_downstream_molecules_unique_to_P_a_-infected_wounds_they_are_inferred_to_regulate_on_POD4
Caption: more than four regulatory connections: INFG, STAT1, STAT4, PIM1, PIM2, CCL5, CSF2, MCL1, MMP1, MMP**3**  Additional file 3Upstream regulators and the 56 downstream molecules unique to P.a. -infected wounds they are inferred to regulate on POD4  Click here for file
Genes (72): ARID5A, AVP, BHLHE40, CCL20, CCL5, CD14, CD2, CD48, CD5, CSF2, CTSH, CTSS, CXCR4, DHX58, DOCK8, DUSP5, EBI3, EDN1, EGR1, ELOC, FCGR2B, GBP1, GNA13, GPX1, HP, HSPA5, IFNA2, IFNAR1, IFNB1, IFNG, IFNL1, IL10RA, IL15, IL17F, IL17RA, IL1RAP, IL3, IL6R, IL7, IRF1, IRF7, LASP1, LY96, MCL1, MMP1, MMP3, MYD88, NAMPT, NFKBIE, NMI, NOD1, NOD2, NR4A1, OASL, PDE4B, PIM1, PIM2, PLAUR, PRL, PSMB8, PSMB9, PTAFR, PTPRC, RAC2, RELB, RSAD2, SASH1, SERPINB2, STAT1, STAT4, TAP1, TLR4

Column: 1472-6890-14-20-S3.xls-Sheet0-Unnamed_3
Genes (53): ARID5A, AVP, BHLHE40, CCL20, CCL5, CD14, CD2, CD48, CD5, CSF2, CTSH, CTSS, CXCR4, DUSP5, EGR1, ELOC, GNA13, GPX1, HSPA5, IFNAR1, IL10RA, IL17F, IL17RA, IL1RAP, IRF1, IRF7, LASP1, LY96, MCL1, MMP3, MYD88, NFKBIE, NMI, NOD1, NOD2, NR4A1, OASL, PDE4B, PIM1, PRL, PSMB8, PSMB9, PTAFR, PTPRC, RAC2, RELB, RSAD2, SASH1, SERPINB2, STAT1, STAT4, TAP1, TLR4

Column: 1472-6890-14-20-S2.xls-Sheet0-Unnamed_0
Caption: are Upr to a greater extent in K.p.-infected wounds are listed in Additional file **2**  Additional file 2Genes upregulated to a greater extent in K.p. -infected wounds on POD4  Click here for file
Genes (36): AAGAB, ACOT9, AIFM3, ALAS2, ALDH1A3, ARB2A, BLZF1, CCM2, CCN1, CD5, CPNE6, CRHBP, CYP27B1, CYP4B1, EGLN3, GINM1, HILPDA, IQGAP1, KRT78, KRT8, MAP4K5, MTFP1, MXD1, NF2, PDK1, PGAM1, RNF149, RNF6, SLC44A2, SLC5A8, SOS2, TPI1, TRIM26, VPS26C, ZNF292, ZSWIM6
